Paper: PMC12627576
Gene lists read by software from the paper's tables and supplementary files (Rummagene). Names were converted to human gene symbols, whatever the organism studied; row order is not kept.

Column: 41598_2025_20133_MOESM1_ESM.pdf-1-Unnamed_0
Genes (17): ADORA2A, ADORA3, BACE1, F2, F3, IMPDH1, IMPDH2, MAOA, MAOB, MAPK8, MAPK9, OPRK1, PDE5A, SLC28A2, SYK, TOP1, YARS1

Column: 41598_2025_20133_MOESM1_ESM.pdf-2-BCL2
Genes (30): ADORA3, ATM, BAX, CASP8, CASP9, CDK5R1, CNR1, CRHR1, HDAC1, HTR2A, IMPDH1, IMPDH2, JAK2, JAK3, KCNA3, MAP2, MAPK14, MAPK8, MTOR, OPRK1, P2RX7, PIK3CD, PIK3CG, PON1, PRKDC, PRSS1, PTPN1, SYK, TACR1, TGFBR1
